Paper: PMC8305405
Gene lists read by software from the paper's tables and supplementary files (Rummagene). Names were converted to human gene symbols, whatever the organism studied; row order is not kept.

Column: brainsci-11-00904.nxml--Gene
Caption: genes are subject to XCI, resulting in phenotypic variability between males and females. In **Table 1**  Impact of XCI on NDDABCD1AFF2AIFM1ALG13AP1S2ARHGEF9ARSEARXATP6AP2ATP7AATRXBRWD3CASKCDKL5CLIC2CLCN4CNKSR2CUL4BCXorf56DCXDDX3XDLG3DMDFAM50AFDG1FGF13FMR1FRMPD4FTSJ1GRIA3GPC3/GPC4HCFC1HDAC8HPRTHUWE1IGBP1IL1RAPL1IQSEC2KDM5C/JARIDC/SMCXKDM6A (UTX)KLHL15L1CAMLAMP2MAOAMECP2MED12 (HOPA)NEXMIF (KIA2022)NHSNKAPNLGN3NLGN4XNONONSDHLOCRL1OFD1OGTOPHN1PAK3PCDH19PDHA1PHF6PHF8PLP1PORCNPQBP1PRPS1RLIM (RFN12)RAB39BRPS6KA3 (RSK2)SLC35A2SLC6A8SLC9A6 (NHE6)SLC9A7SMC1ASOX3STAG2SYN1SYPTAF1THOC2TSPAN7UBE2AUPF3BUSP9XUSP27XWDR45ZDHHC9
Genes (31): AFF2 AIFM1 ALG13 AP1S2 ARHGEF9 ATP6AP2 ATP7A BRWD3 CASK CLIC2 FAM50A FRMPD4 FTSJ1 GRIA3 IGBP1 IL1RAPL1 KLHL15 NKAP NLGN3 NLGN4X NONO PAK3 RAB39B SLC9A7 SOX3 STAG2 SYN1 SYP TSPAN7 UBE2A USP27X
